Paper: PMC6996186
Source: Rummagene, which extracts columns of genes from supplementary tables. Genes are given as human symbols even where the study used another organism, and not in the table's order.

Column: 13578_2020_Article_379.nxml--Function
Caption: H3.3—including H3.3K27M, H3.3G34V/R and H3.3K36M/I amino acid substitutions—have been identified in various tumors (Table **1**)  Factors modulating H3K36me3 and their susceptibility to cancersMethyltransferaseNSD1NSD2NSD3PRDM9SETD2SETD3SETMARSMYD2DemethylaseKDM2BKDM4AKDM4BKDM4CNO66Histone mutationH3G34V/R/DOther factorsCTK1IDH1SPT6
Genes (16): SETMAR, KDM4C, KDM4A, KDM4B, IDH1, RIOX1, NSD3, KDM2B, CDK9, NSD1, PRDM9, SETD2, SETD3, SUPT6H, NSD2, SMYD2
